Paper: PMC6739105 (part 8 of 20)
Gene lists read by software from the paper's tables and supplementary files (Rummagene). Names were converted to human gene symbols, whatever the organism studied; row order is not kept.

Column: aau4139_Table_S2.xlsx-CMCFinalOut-Unnamed_63
Caption: Table S2
Genes (1236): ABHD10, ABHD13, ABL2, ACADSB, ACBD3, ACOT11, ACSS1, ACTG1, ADAR, ADARB1, ADCY5, ADCY9, ADH5, ADO, ADORA1, ADRM1, AFF1, AHCYL1, AHCYL2, AHNAK2, AIFM3, AKAP19, AKIP1, AKIRIN1, AKTIP, ALDH1A1, ALDH1A3, ALDOA, AMER3, AMIGO1, AMZ2, ANAPC1, ANAPC10, ANGEL2, ANKAR, ANKLE2, ANKRD17, ANKRD28, ANKRD46, ANKRD6, ANKS1B, ANKZF1, ANXA6, ANXA7, AP2A1, AP3M1, AP3S1, APBB1, APBB2, APLF, APLN, APOD, ARF4, ARFGAP2, ARFGAP3, ARHGAP26, ARHGAP35, ARHGAP36, ARHGAP42, ARHGDIA, ARHGEF25, ARHGEF37, ARL4C, ARL6IP1, ARMCX6, ARPC5, ASPHD1, ASRGL1, ATF6B, ATF7IP, ATG4B, ATG4C, ATG7, ATG9A, ATL1, ATL3, ATMIN, ATOH8, ATOX1, ATP1B1, ATP2A2, ATP2B2, ATP5F1A, ATP5MF, ATP5MK, ATP6AP2, ATP6V0C, ATP6V1B2, ATP6V1E1, ATP6V1G2, ATR, ATRAID, ATXN1, ATXN1L, B3GALNT1, B4GALNT4, B4GAT1, BABAM2, BACE1, BACH1, BANP, BCL2L1, BCLAF3, BEGAIN, BEND5, BICD2, BLCAP, BMERB1, BMI1, BPTF, BRD4, BRF1, BRI3, BRI3BP, BRICD5, BROX, BSCL2, BSDC1, BTBD10, BTD, BTF3, BUB3, C14orf119, C14orf132, C1orf115, C2CD2L, C2CD4C, C2CD4D, C3orf70, C5orf24, CACNA1E, CACNA2D3, CACNB2, CACNB3, CADM3, CALB2, CALM1, CALM3, CAMK4, CAPZA2, CASKIN2, CASP3, CAVIN1, CC2D2B, CCBE1, CCDC117, CCDC126, CCDC30, CCDC43, CCDC50, CCDC78, CCNL1, CCNL2, CCT2, CCT3, CCT4, CCT5, CDC123, CDC40, CDK12, CDK5, CDK5R2, CDKL2, CDR2, CDYL2, CELF1, CELF3, CENATAC, CEND1, CEP135, CERS1, CERS6, CETN3, CFAP36, CFAP44, CFAP52, CFAP54, CFL1, CHD3, CHD7, CHD9, CHEK2, CHM, CHMP1B, CHRNA7, CHST1, CHST6, CIAO2B, CIBAR1, CIPC, CKAP4, CKAP5, CKMT1A, CLASP2, CLIC1, CLIC4, CLK2, CLN8, CLTB, CLVS1, CMTM4, CMYA5, CNTNAP5, CNTROB, COA3, COG6, COG7, COL22A1, COL26A1, COL4A5, COMMD7, COMMD8, COPG1, COPRS, COPS6, COX14, COX19, COX6C, COXFA4, CPNE1, CRACDL, CREG1, CRYZL1, CSAD, CSGALNACT2, CSMD3, CSPG4, CSRP2, CSTF2T, CTNNB1, CTXN3, CUL4B, CUX1, CXADR, CYB561D1, CYRIA, DAZAP2, DBX2, DCAF13, DCK, DCTN1, DCUN1D5, DDA1, DDAH1, DDAH2, DDI2, DDX19A, DDX3X, DEDD2, DENND11, DGKI, DGKZ, DHX36, DIO2, DIPK2A, DMTF1, DNAH17, DNAJB14, DNAJB4, DNAJB5, DNAJB9, DNAJC18, DNAJC19, DNALI1, DNM3, DOCK7, DOK6, DOP1B, DPP7, DPY19L3, DPY30, DTX3, DUSP7, DYNC1H1, DYNC2H1, DYNC2LI1, DYNLL2, DYNLT3, DYRK1A, DZIP3, ECI1, EDC3, EFCAB14, EGFL7, EGLN2, EGR3, EHMT2, EID1, EID2B, EIF1AD, EIF2S2, EIF3F, EIF3K, EIF4E, EIF4ENIF1, ELAVL3, ELAVL4, ELMO1, ELOC, EML3, EML6, EMP3, ENC1, ENHO, ENOX2, ENTPD1, ENTPD4, EOLA1, EPG5, ERBB4, ESD, ESRRA, ETNK2, EWSR1, EXOC6B, EXT1, EYA3, FABP6, FAF2, FAM110C, FAM131B, FAM169A, FAM177A1, FAM204A, FAM216A, FAM228B, FAM3C, FAM43B, FAN1, FANCM, FARP1, FASTKD5, FBXO25, FBXO33, FBXO34, FBXO41, FEM1B, FEM1C, FICD, FIS1, FITM2, FMN1, FNBP1L, FNTA, FOCAD, FOXG1, FOXK1, FOXO4, FREM2, FRRS1L, FRS2, FSTL5, FTH1, FTO, FUNDC2, FZD4, GABARAPL1, GABBR1, GABPA, GABRA5, GABRD, GAK, GALT, GAP43, GAPVD1, GAS1, GATAD1, GDI1, GDPD1, GET1, GET3, GFM2, GID4, GIGYF1, GIMAP7, GLOD4, GNL1, GNL3, GNS, GOLGA2, GOLGB1, GPAA1, GPR162, GPR22, GPRC5C, GPX1, GPX3, GPX4, GRAMD2B, GREB1L, GRK2, GRM7, GSPT2, GTF3C5, GTF3C6, GUCY1A2, GYG1, H1-10, H2AC25, H2AZ1, H2BC12, H2BC18, HAPSTR1, HAUS1, HAUS3, HAX1, HBB, HDAC11, HDAC3, HDIP1, HECTD2, HERC4, HEY1, HIBCH, HIC2, HIGD1A, HIGD2A, HINT1, HK1, HMGN2, HMGN4, HNRNPA0, HNRNPAB, HNRNPD, HNRNPDL, HNRNPF, HNRNPH1, HOPX, HR, HS6ST2, HS6ST3, HSBP1, HSD11B1L, HSP90B1, HSPA13, HSPA1A, HSPA1B, HSPA4L, HTT, HYCC2, IARS1, ID4, IFFO2, IGF2R, IGSF11, IL34, IMPDH2, INA, INF2, ING1, INIP, INKA2, INO80E, INPP5J, INSR, INTS3, INTU, IPO7, IQCK, IRGQ, IRS1, ISCA2, ITPKA, ITPR1, ITSN1, JAKMIP2, JAKMIP3, JMY, JTB, JUN, KALRN, KAT5, KBTBD2, KBTBD6, KCMF1, KCNA6, KCNB1, KCND2, KCNH7, KCNJ16, KCNK3, KCNMB2, KCNQ5, KCNT2, KCNV2, KCTD12, KCTD13, KCTD16, KCTD2, KCTD7, KDM1B, KDM5B, KDM5C, KIF13A, KIFBP, KLC2, KLHL9, LAMC1, LASP1NB, LCMT1, LDOC1, LEMD2, LENG8, LEO1, LEPROT, LGR4, LIN7A, LMO4, LONRF1, LONRF3, LRATD2, LRFN4, LRP10, LRP1B, LRP4, LRRC10B, LRRC20, LRRC28, LRRC8D, LSM10, LSM14A, LSM14B, LSM2, LSM3, LTAP1, LTBP3, LTN1, LYNX1, MAGEF1, MAGEH1, MAGOH, MAIP1, MAK16, MAOA, MAP2K1, MAP3K11, MAP3K5, MAP6, MAP7, MAP7D2, MAPK1IP1L, MAPT, MARCHF5, MARCHF6, MARCHF8, MARCKSL1, MAT2A, MATCAP1, MBNL1, MCRIP1, MDH2, MEAF6, MED11, MED12L, MED28, METAP1, METTL6, METTL9, MEX3C, MFGE8, MFN1, MGA, MGAT5, MICOS13, MID1IP1, MIDEAS, MIGA1, MITD1, MKLN1, MKRN3, MKX, MNMIP1, MOAP1, MOSMO, MPPED1, MPV17L, MRAS, MRFAP1, MRPL11, MRPL15, MRPL20, MRPL33, MRPL36, MRPL49, MRPL55, MRPS16, MRPS17, MRPS6, MRTFB, MSL2, MSRA, MTCH1, MTMR10, MTX3, MVB12B, MYADM, MYL6B, MYO10, MYO15B, MYORG, MYT1L, MZT1, NAP1L3, NAP1L5, NAPEPLD, NBAS, NCKIPSD, NCOA3, NCOA6, NCR3LG1, NDST3, NDUFA13, NDUFA3, NDUFAF3, NDUFB6, NDUFC2, NEGR1, NELL2, NF1, NHLRC2, NICOL1, NIFK, NIPSNAP3B, NKIRAS1, NME2, NMNAT3, NOC2L, NONO, NPY1R, NQO1, NR2C2, NR2F1, NRGN, NRSN2, NRXN1, NSD3, NSG2, NSMCE1, NT5M, NTM, NTNG2, NUDT14, NUDT19, NUDT6, NWD1, NYAP1, OGDHL, OGT, OPA1, OPALIN, OSER1, OST4, OXSR1, P2RY1, PACS2, PAK2, PAPSS1, PARN, PAXBP1, PBRM1, PC, PCBP2, PCDH10, PCDH7, PCDH9, PCDHAC2, PCDHGA3, PCLO, PCMTD2, PCP4L1, PCSK1, PCYT1A, PDCD4, PDE1C, PDHB, PDP1, PEG3, PER1, PET100, PET117, PEX1, PFDN2, PFDN6, PGAP1, PGBD2, PGBD5, PGRMC2, PHB2, PHF2, PHF6, PHF8, PHYHD1, PI4KB, PID1, PIGA, PIK3R1, PIP4P2, PITPNB, PKDCC, PLA2G6, PLCB1, PLCXD3, PLEC, PLEKHD1, PLPP6, PLRG1, PLSCR1, PLXNB2, PMPCA, PNLDC1, PNMA1, PNMA3, PNPLA2, PNPT1, PNRC1, PNRC2, POFUT3, POGK, POLR2A, POLR2L, POLR2M, POLR3D, POMGNT2, POMK, POU3F3, PPA1, PPARGC1B, PPID, PPME1, PPP1CB, PPP1CC, PPP1R15B, PPP1R1B, PPP3R1, PRC1, PRCC, PRDM5, PRELID2, PRICKLE2, PRKCI, PRKCSH, PRKRA, PRKX, PRMT2, PRNP, PRPF8, PRPSAP1, PRR14L, PRRT3, PRTG, PRUNE1, PSD3, PSENEN, PSIP1, PSMB4, PSMC2, PSMD1, PSMD12, PSMD2, PSMD4, PTAR1, PTDSS1, PTEN, PTGR3, PTMA, PTP4A2, PTPN11, PTPN9, PTPRM, PTPRO, PTRHD1, PTTG1, PUF60, PURA, PXDC1, PYGO2, QSOX2, RAB1B, RAB26, RAB2B, RAB4A, RABL3, RAD54L2, RALGAPA2, RALGDS, RALYL, RAMAC, RAP2B, RASGEF1A, RASGRP1, RBFOX3, RBM12, RBMS1, RBMX, RCAN1, RESF1, RETREG1, RFX5, RGS7, RGS7BP, RHOT2, RIMOC1, RNASEH1, RNASEH2B, RNF123, RNF139, RNF144A, RNF180, RNF217, RNF220, RNF26, RNF41, RNF5, RNPEP, RNPS1, ROBO1, RORB, RPL17, RPL35, RPL38, RPL7L1, RPN1, RPRD1A, RPRD2, RPRML, RPS18, RPS6KA3, RSL1D1, RSL24D1, RSRC1, RTL6, RYBP, SACM1L, SAFB2, SALL2, SAMD12, SAMD4B, SAMD8, SANBR, SAP30L, SAR1B, SART1, SBK1, SCAI, SCAND3, SCG2, SCG5, SDAD1, SDC2, SDHAF3, SDHD, SECISBP2L, SELENOW, SEMA3E, SEMA4A, SEMA4B, SEMA4D, SEMA6D, SENP3, SEPTIN2, SEPTIN5, SEPTIN8, SERPINI1, SERTAD2, SERTM1, SETBP1, SETD2, SETD5, SFXN4, SGCD, SGMS1, SGSH, SGSM1, SGTB, SH2B1, SH3RF1, SHANK2, SHISA7, SHROOM2, SIAH1, SIK2, SIK3, SIPA1L1, SKIL, SKP1, SLAIN1, SLBP, SLC12A5, SLC12A6, SLC16A14, SLC16A4, SLC16A9, SLC20A1, SLC22A5, SLC24A3, SLC25A18, SLC25A22, SLC25A6, SLC2A10, SLC2A12, SLC2A13, SLC30A5, SLC33A2, SLC35A4, SLC35F1, SLC35F3, SLC35G2, SLC36A4, SLC38A11, SLC39A10, SLC39A12, SLC4A1AP, SLC60A1, SLC60A2, SLC6A5, SLC71A1, SLC71A2, SLC8A1, SLC9A6, SLC9B2, SLCO2A1, SLFN5, SLIT1, SLITRK2, SMARCAD1, SMDT1, SMIM13, SMIM15, SMIM17, SMIM29, SMIM30, SMOC1, SMURF1, SND1, SNRPD1, SNX2, SNX30, SNX7, SOCS5, SOD1, SON, SOWAHA, SOWAHB, SOX11, SOX2, SP1, SPATA13, SPATA17, SPDYE3, SPEF2, SPIDR, SPPL2A, SPRED1, SPRED2, SPRN, SPRY1, SPTAN1, SPTSSB, SPTY2D1, SQSTM1, SREBF2, SRP68, SSNA1, SSTR2, ST3GAL3, ST6GALNAC6, ST8SIA3, STAG1, STIP1, STK32C, STK36, STOX2, STT3B, STUM, STX12, SUCLA2, SUCLG1, SURF6, SUSD5, SYNPO, TAF1, TAF1D, TAF7, TAMALIN, TANGO2, TAOK1, TARS3, TASOR, TATDN1, TBCEL, TBKBP1, TCEA1, TCEAL1, TCEAL2, TCEAL3, TCEAL8, TCF4, TEAD1, TEF, TENT4B, TGFBRAP1, TGOLN2, THAP2, THAP4, THAP7, THEM4, THOC7, THUMPD3, THY1, TIPARP, TIPE1, TLCD3A, TM2D3, TMA7, TMBIM6, TMC6, TMCO1, TMED3, TMED4, TMEM100, TMEM123, TMEM129, TMEM130, TMEM132E, TMEM141, TMEM150C, TMEM151B, TMEM161B, TMEM164, TMEM167B, TMEM170B, TMEM178B, TMEM181, TMEM183A, TMEM184C, TMEM200B, TMEM203, TMEM208, TMEM229B, TMEM237, TMEM278, TMEM39A, TMEM68, TMEM70, TMEM9B, TMPPE, TMTC2, TMX1, TNIK, TNR, TNRC18, TOMM20, TOMM7, TOMM70, TOPBP1, TOPORS, TP53BP2, TP53I11, TPP1, TPPP, TPRA1, TPST1, TRAPPC11, TRIM13, TRIM27, TRIM33, TRIM36, TRIM44, TRMT10B, TRNP1, TRPM2, TRUB1, TSC22D3, TSEN15, TSHZ1, TSHZ2, TSPAN18, TSPAN33, TSPAN5, TSPYL4, TSR1, TSR2, TTC32, TTC39B, TTC7B, TTC9B, TUBA1A, TUBB, TUFM, TYSND1, U2SURP, UAP1, UAP1L1, UBAP1, UBASH3B, UBE2D2, UBE2E2, UBE2E3, UBE2H, UBE2J1, UBE2L3, UBE2N, UBE2Z, UBL5, UCK2, UNC119B, UNC80, UPP1, UQCR10, UQCRC2, UROS, USP19, USP30, USP38, USP47, USP53, USP54, USP8, VAMP2, VCP, VCPIP1, VIRMA, VOPP1, VPS13A, VPS26B, VPS26C, VPS36, VPS45, VPS51, VPS72, VWC2L, WBP1, WDFY3, WDR48, WDR73, WDR74, WDR82, WDTC1, WIPF3, WNK3, WNT9A, WSB2, WWP2, XPO4, XPOT, XRCC6, XTBD1, YAE1, YIPF6, YJEFN3, YME1L1, YPEL4, YTHDF2, YWHAZ, ZBED5, ZBED6, ZBTB20, ZBTB21, ZBTB34, ZBTB38, ZBTB43, ZBTB44, ZC3H18, ZCCHC7, ZDBF2, ZDHHC21, ZDHHC5, ZEB1, ZER1, ZFAND2A, ZFP62, ZFP91, ZFTA, ZFYVE9, ZHX1, ZIK1, ZMAT1, ZNF10, ZNF121, ZNF136, ZNF146, ZNF148, ZNF253, ZNF254, ZNF26, ZNF280D, ZNF292, ZNF322, ZNF329, ZNF35, ZNF385A, ZNF418, ZNF420, ZNF431, ZNF433, ZNF44, ZNF440, ZNF441, ZNF442, ZNF445, ZNF461, ZNF48, ZNF483, ZNF491, ZNF507, ZNF512B, ZNF519, ZNF544, ZNF546, ZNF561, ZNF566, ZNF573, ZNF583, ZNF584, ZNF587, ZNF594, ZNF620, ZNF622, ZNF652, ZNF664, ZNF667, ZNF672, ZNF687, ZNF692, ZNF71, ZNF717, ZNF721, ZNF724, ZNF771, ZNF792, ZNF844, ZNF845, ZNF879, ZNF92, ZNHIT2, ZNRF3

Column: aau4139_Table_S2.xlsx-CMCFinalOut-Unnamed_65
Caption: Table S2
Genes (1154): ABCD2, ABCF3, ACOX1, ACP1, ACTG1, ADAM9, ADAMTS13, ADAMTS3, ADAR, ADGRA1, ADGRL3, ADH5, ADHFE1, ADIPOR1, ADO, ADORA1, ADRA1B, AEN, AFF1, AGFG1, AGPAT1, AGPAT3, AHCTF1, AHCYL1, AIDA, AIFM1, AIFM3, AKAP13, AKIP1, AKR1C3, ALCAM, ALDH1A1, ALDOA, ALYREF, AMER2, AMER3, AMFR, AMOTL1, ANAPC2, ANGPT1, ANKDD1A, ANKFN1, ANKRD11, ANKRD28, ANKS1B, ANKZF1, ANXA7, AP1G1, AP2A1, AP2M1, AP3B1, AP3S1, API5, APIP, APPL1, ARC, ARFIP1, ARFIP2, ARHGAP35, ARIH1, ARIH2, ARL4D, ARL6IP1, ARLN, ARNT2, ARPC2, ARPC5L, ARSK, ART3, ASAP2, ASRGL1, ASXL1, ATG7, ATL1, ATL3, ATMIN, ATP1B1, ATP2B2, ATP5F1A, ATP5PO, ATP6V0C, ATP6V1B2, ATP6V1C1, ATP6V1G2, ATR, ATRAID, ATXN1L, ATXN2L, ATXN7L3B, B3GALNT2, B4GAT1, BACE1, BAIAP2, BANP, BAP1, BBLN, BCAP31, BCL2, BCL9L, BCLAF3, BCOR, BDH2, BEGAIN, BEND4, BIRC6, BLOC1S4, BMI1, BMP6, BMS1, BOLA1, BORCS8, BRINP2, BRPF1, BRSK1, BSN, BTBD8, C12orf76, C19orf81, C1S, C1orf52, C2CD2L, C2CD3, C2CD4C, C2orf69, C3orf62, C4orf46, C5orf24, CABP1, CACNB3, CACNB4, CADM1, CALB2, CALHM1, CALM3, CALN1, CALR, CAMK1D, CANT1, CASKIN2, CASP3, CCDC138, CCDC14, CCDC148, CCDC178, CCDC30, CCDC66, CCDC78, CCK, CCNDBP1, CD2AP, CD2BP2, CDC26, CDC40, CDC42BPB, CDK19, CDS1, CEBPB, CEBPD, CELF5, CEP43, CEP83, CERS1, CFAP298, CFAP44, CFAP70, CFAP97, CFI, CFL2, CGGBP1, CHAMP1, CHI3L1, CHID1, CHMP1B, CHP1, CHRM1, CHRM2, CHRNA7, CHRNB1, CHST15, CHST2, CIAO2B, CIBAR1, CITED2, CKB, CKS1B, CLEC2L, CLIC1, CLIC4, CLMP, CLPX, CLSTN2, CLTB, CMPK1, CMSS1, CMYA5, CNEP1R1, CNP, COA4, COA5, COA7, COG5, COG8, COL1A2, COL26A1, COL4A5, COMMD3, COMMD7, COMMD8, COPB1, COPB2, COPG1, COPS2, COPS4, COPS7B, COX6C, COX7A1, COXFA4, CPLX2, CPSF4, CPT2, CREB1, CREBRF, CRK, CSMD1, CSNK2B, CTDNEP1, CTNNB1, CTNND2, CUEDC1, CUL5, CUX1, CXCL14, CXorf38, CYC1, CYCS, DACT3, DAZAP2, DBI, DBT, DCLK2, DCLRE1A, DCP2, DCTN2, DCTPP1, DDN, DDOST, DDRGK1, DDX19A, DDX28, DEF8, DEGS1, DENND11, DHCR7, DHX36, DHX57, DIO2, DIRAS2, DISP2, DMAC1, DNAH17, DNAJB4, DNAJC18, DNAJC21, DNAJC7, DNHD1, DNM3, DOCK1, DOK6, DOLK, DPM3, DPP10, DPP3, DPYD, DRAP1, DSEL, DUSP7, DYNLT2B, DYNLT3, DYRK1A, ECD, ECI1, ECPAS, EEF1AKMT2, EEIG1, EFHD2, EGF, EGFR, EGR3, EHMT2, EI24, EIF1AD, EIF1AX, EIF5A2, EIF6, ELAVL4, ELOVL2, EML6, ENC1, ENOPH1, ENPP2, ENTPD4, ENTPD6, EPHA10, EPM2AIP1, ERICH3, ERVMER34-1, ETFDH, EWSR1, EXOC4, EXTL2, FADS3, FAF1, FAHD1, FAM131B, FAM174A, FAM219A, FAM221A, FAM228B, FAM53B, FAN1, FANCM, FARP1, FBXO17, FBXO45, FBXW2, FCHO1, FICD, FIS1, FITM2, FLII, FMN1, FOXJ3, FOXK1, FOXO1, FOXO4, FREM3, FRRS1L, FSIP1, FUNDC2, FUT4, G3BP2, GABBR1, GABPA, GABRA5, GABRD, GADD45GIP1, GALNT1, GALNT11, GALNT13, GALNT9, GAREM2, GAS2L1, GAS6, GASK1A, GASK1B, GATAD2B, GCNT1, GCNT4, GDI1, GET1, GFOD2, GFPT1, GID4, GJB1, GLB1, GLMN, GLTP, GLTPD2, GM2A, GNE, GNG2, GOLGB1, GOLIM4, GPAA1, GPAT4, GPATCH11, GPR162, GPR26, GPR88, GPSM1, GRB2, GRIA1, GRID2, GRIN3A, GRINA, GRK2, GRK6, GRM2, GRM7, GRPEL2, GSPT2, GSTA4, GSTK1, GTF3C2, GTF3C5, GTPBP6, GUCD1, H1-10, H2AZ1, H2BC15, H2BC18, H2BC4, HAPSTR1, HAUS3, HDAC11, HDAC2, HDGF, HDIP1, HECTD2, HECTD4, HEXA, HEXIM1, HGS, HIGD1A, HINT1, HIPK1, HK2, HLA-DMB, HMBOX1, HMGB1, HMGB2, HMGN2, HNRNPA0, HNRNPF, HNRNPK, HOMER1, HPSE2, HR, HSD17B11, HSPA4, HSPB3, HTR3B, HTR4, HTR7, HUNK, IBA57, ICE1, IFITM3, IFNGR2, IFT70A, IGF1R, IGF2R, IL17D, IL1RAPL2, ILRUN, IMP3, INAFM2, INF2, INTS1, IP6K1, IPO7, IQGAP3, IRF2BP1, IRGQ, IRS1, ISCU, JMJD1C, JMJD7-PLA2G4B, JRK, JUN, KANSL1L, KATNBL1, KCMF1, KCNA2, KCNB1, KCND2, KCNG3, KCNIP1, KCNIP4, KCNJ10, KCNJ12, KCNMA1, KCNMB2, KCNS2, KCTD6, KDM3A, KIAA0408, KIAA1143, KIF21A, KIF3A, KIF5C, KLC1, KLF13, KLHDC2, KLHL9, KNDC1, KNTC1, KPNA5, KRT10, KSR2, KYAT1, L1CAM, LAMP1, LARP4, LARP7, LATS2, LCOR, LDOC1, LETM1, LHFPL6, LIN7C, LIN9, LMBRD1, LMTK2, LMTK3, LRP12, LRP1B, LRRC28, LRRC53, LRRC8B, LRRTM3, LRSAM1, LRTM2, LSAMP, LSM1, LSM3, LYPD6, LYRM7, MACIR, MACO1, MAGEF1, MAK16, MAOA, MAP1LC3B, MAP3K11, MAP7D1, MAPK1IP1L, MAPK8IP3, MAPT, MARCHF1, MARCHF4, MARCHF5, MARCHF6, MARCHF8, MARCHF9, MBD5, MBD6, MBP, MC4R, MCC, MCRIP1, MCRIP2, MCTP1, MCTS1, MDH2, MECP2, MED18, MED27, METTL23, METTL25, METTL6, MFAP3L, MFHAS1, MICAL1, MICOS13, MICU3, MID1IP1, MIER1, MIGA1, MIGA2, MIMS1, MINDY3, MITF, MKRN1, MMP24, MMS19, MMUT, MOAP1, MOB1B, MOBP, MORF4L1, MOSMO, MPHOSPH8, MR1, MRAS, MRPL1, MRPL20, MRPL39, MRPL42, MRPL49, MRPL57, MRPL9, MRPS18B, MRPS6, MSC, MSS51, MTCL2, MTFP1, MTMR14, MTOR, MTX3, MYL12B, MZT1, NADK2, NAP1L2, NAP1L3, NBR1, NCAPG2, NCSTN, NDST3, NDUFA12, NDUFAF3, NDUFB1, NDUFB6, NDUFB8, NEGR1, NEK7, NEMF, NEMP1, NETO2, NEURL1B, NF1, NFS1, NHLRC3, NICOL1, NIM1K, NINJ2, NIPBL, NKIRAS1, NKRF, NKX3-1, NME2, NOC3L, NOL4L, NOL9, NOLC1, NOS1AP, NOXA1, NPPC, NPR2, NPTN, NPTXR, NR1D2, NRBP1, NRG3, NRIP1, NRIP3, NSG2, NSMCE3, NTAQ1, NUDCD2, NUDT11, NUP153, NWD2, OAZ2, OCRL, OGA, OPALIN, OPCML, OSBP2, OSER1, OST4, OTUD4, P4HTM, PABIR1, PACS1, PACS2, PAM, PAM16, PAQR8, PARD3, PARD6G, PARP10, PAWR, PBRM1, PBX2, PC, PCBP2, PCCA, PCDH9, PCDHGA4, PCGF5, PCGF6, PCLO, PCMTD2, PCP4L1, PCSK1, PCYOX1L, PCYT2, PDCD6IP, PDE2A, PDE4B, PDE4DIP, PDE7B, PDF, PDGFD, PDP1, PDZD8, PEF1, PEG10, PENK, PEX10, PFDN6, PFKFB3, PGAM5, PGAP1, PGBD2, PGRMC2, PHB1, PI4KB, PIERCE2, PIP4K2C, PIP4P2, PIP5K1C, PITPNA, PJA2, PKIG, PKNOX2, PLCB1, PLCD1, PLEKHG5, PLPBP, PLSCR1, PMP2, PMPCA, PNMA3, PNRC2, POFUT4, POLR2M, POLR3D, POMGNT2, POU3F3, PPIA, PPID, PPIL1, PPM1E, PPM1L, PPME1, PPP1CB, PPP1CC, PPP1R14B, PPP3R1, PPP4R2, PRDX3, PRELID1, PRELP, PRICKLE2, PRKAR1B, PRKCA, PRKD3, PRKDC, PRMT2, PRNP, PRPF8, PRR13, PRRC1, PRUNE1, PRXL2C, PSD2, PSIP1, PSMB7, PSMC3, PSMD12, PSMD2, PTDSS1, PTEN, PTGR3, PTPN11, PTPN14, PTPRM, PTPRO, PTPRT, PTTG1IP, PUF60, PURB, PXDC1, PXK, PYGO2, QSOX2, R3HDM2, RAB11B, RAB12, RAB3B, RAB40C, RAB6B, RAB8B, RABGAP1L, RACGAP1, RAD21, RAD54B, RADX, RALGAPA1, RALGAPB, RAMAC, RASGEF1A, RASGRP1, RBBP6, RBM10, RBM12, RBM33, RBM42, RBM43, RBMXL1, RBSN, RCAN1, RCC2, RCOR2, RELN, RGS10, RHOBTB3, RIC8A, RILPL1, RIMKLB, RIN1, RIPPLY2, RMND5A, RND1, RNF139, RNF168, RNF180, RNF181, RNF185, RNF187, RNF20, RNF227, RNF41, RNF44, RNF5, ROBO2, ROCK2, RPL14, RPL15, RPL23A, RPL26, RPL35A, RPL36A, RPL36AL, RPL37, RPL4, RPN1, RPRML, RPS19BP1, RPS21, RPS23, RPS27A, RPS27L, RPS3A, RRAGA, RRM1, RTL1, RTL10, RTN2, RUVBL2, RXFP1, RXRA, S1PR1, SACM1L, SAFB, SAMD8, SAMTOR, SCAI, SCAMP5, SCN2B, SCN4B, SCN8A, SCN9A, SDAD1, SDE2, SDHAF3, SDSL, SEC24C, SEC31A, SELENOH, SELENOW, SEMA4A, SEPTIN11, SEPTIN5, SERP1, SERPINA3, SERPING1, SERTM1, SESN3, SETBP1, SETD2, SETD3, SF3A3, SFI1, SGSM1, SGTB, SH3BP5L, SH3RF1, SHISA5, SHISA7, SIPA1L1, SIRPA, SKIDA1, SLC12A8, SLC24A3, SLC25A33, SLC27A3, SLC30A10, SLC35F6, SLC35G2, SLC37A3, SLC38A3, SLC39A1, SLC39A8, SLC3A2, SLC43A2, SLC5A3, SLC71A1, SLC9A6, SLIT3, SLITRK2, SMARCC1, SMG1, SMIM15, SMIM20, SND1, SNRK, SNRNP200, SNX12, SNX2, SNX27, SOCS6, SORL1, SOWAHA, SOWAHB, SOX2, SPACA6, SPDYE5, SPOCK3, SPRED1, SPRED2, SPRY3, SPTBN2, SPTBN4, SPTSSB, SQSTM1, SRP14, SRP72, SRPRB, SRSF2, STK38L, STOML2, STON2, STXBP5, STXBP6, SULT1C4, SUPT4H1, SURF4, SV2B, SV2C, SVOP, SYAP1, SYNGAP1, SYNJ1, SYNJ2BP, SYNPR, SYT12, TAB3, TACC2, TAF13, TAF7, TAFA2, TAOK1, TAOK2, TAPBP, TASOR, TATDN2, TBC1D4, TBC1D9B, TBCD, TBCEL, TBK1, TBKBP1, TCAF2, TCEAL5, TCEAL9, TCF4, TCP11L1, TECPR1, TEDC1, TFB2M, TGOLN2, THEMIS, THNSL1, THOP1, THRB, TIMM8A, TINCR, TIPARP, TLCD5, TLE3, TLK1, TM6SF1, TMBIM6, TMED3, TMED9, TMEM123, TMEM126B, TMEM129, TMEM130, TMEM141, TMEM145, TMEM151B, TMEM178B, TMEM181, TMEM184C, TMEM185B, TMEM196, TMEM201, TMEM237, TMEM250, TMEM256, TMEM41B, TMEM67, TMTC2, TMX3, TNFRSF25, TNKS, TOMM70, TOPBP1, TPCN1, TPP1, TPST1, TRA2A, TRABD, TRAPPC2L, TRIM27, TRIM33, TRIM44, TRIQK, TRMT61A, TSC1, TSC22D3, TSC22D4, TSPYL2, TSR1, TTC7B, TTLL3, TUB, TUBB, TUBB3, TUT4, TVP23B, TYW2, UBA3, UBE2H, UBE2J2, UBE2V2, UBL5, UBLCP1, UBQLN2, UBXN10, UBXN4, UGT8, UHRF2, UQCC4, UQCRC2, UQCRFS1, UQCRQ, USP12, UTRN, VARS1, VBP1, VCP, VDAC1, VDAC2, VKORC1L1, VMA21, VOPP1, VPS25, VPS39, VSTM2B, WDR26, WDR45B, WIPF2, WNK3, WNT10B, WSCD1, XKR7, XPC, XPO4, XPOT, XRCC6, YEATS2, YES1, YOD1, YWHAB, ZBED8, ZBTB18, ZBTB34, ZBTB38, ZBTB41, ZBTB44, ZBTB6, ZBTB7B, ZBTB7C, ZC3H6, ZCCHC7, ZCWPW2, ZDBF2, ZDHHC13, ZDHHC18, ZDHHC23, ZDHHC3, ZFAND2A, ZFP91, ZHX3, ZKSCAN5, ZMAT4, ZNF10, ZNF136, ZNF18, ZNF24, ZNF250, ZNF254, ZNF277, ZNF281, ZNF292, ZNF3, ZNF316, ZNF32, ZNF329, ZNF33A, ZNF35, ZNF365, ZNF395, ZNF420, ZNF43, ZNF431, ZNF432, ZNF44, ZNF441, ZNF460, ZNF470, ZNF471, ZNF480, ZNF512B, ZNF529, ZNF536, ZNF540, ZNF555, ZNF571, ZNF585A, ZNF587, ZNF587B, ZNF592, ZNF613, ZNF623, ZNF624, ZNF627, ZNF675, ZNF700, ZNF724, ZNF768, ZNF772, ZNF773, ZNF778, ZNF804B, ZNF81, ZNF84, ZYG11B

Column: aau4139_Table_S2.xlsx-CMCFinalOut-Unnamed_67
Caption: Table S2
Genes (1067): ABCA10, ABCG4, ABHD2, ABHD3, ABHD6, ACAD8, ACADSB, ACBD3, ADAMTSL2, ADGRA3, ADGRG1, ADH5, AFAP1, AFAP1L2, AFF1, AGFG1, AGPAT5, AIDA, AIFM3, AK3, AKIRIN1, ALDH1A1, ALDH7A1, AMD1, AMER2, AMZ2, ANAPC2, ANKFY1, ANKH, ANKRA2, ANKRD13B, ANKRD28, ANKRD36C, ANKS1B, AP2A1, AP2M1, APBB2, APOL6, APOO, APOOL, AQP4, ARC, ARF4, ARFGAP2, ARHGAP12, ARHGAP35, ARHGEF40, ARIH1, ARL2, ARL6IP1, ARL8B, ARMCX1, ARMCX6, ARPC4, ASPH, ASPHD1, ASTN1, ATF6, ATF7IP, ATG4B, ATG7, ATL1, ATL3, ATP5MF, ATP5MK, ATP5PB, ATP5PF, ATP6AP2, ATP6V0E2, ATP6V1B2, ATP6V1G1, ATP6V1G2, ATR, ATXN2, AURKAIP1, B3GALT2, B3GNT2, BAALC, BACH1, BAP1, BCKDHA, BCL2, BEND4, BEND6, BEX3, BEX5, BICD2, BLCAP, BLOC1S2, BLOC1S4, BMERB1, BMI1, BMPR2, BMS1, BRD3, BRD3OS, BRD7, BRPF1, BRSK2, BSN, BTBD10, BTBD9, BTF3, C11orf96, C14orf132, C19orf12, C19orf81, C1QL3, C1QTNF4, C1orf122, C2CD2, C2CD4C, C2orf69, C3orf70, C5orf24, C8orf34, CACNA1B, CACNA2D3, CACNB4, CALB2, CALM1, CAMK1D, CAPN2, CARHSP1, CARNS1, CBX6, CCDC107, CCDC117, CCDC126, CCDC14, CCDC149, CCDC25, CCDC3, CCDC30, CCDC7, CCDC85C, CCNDBP1, CCNL1, CCNL2, CCPG1, CCT3, CCT5, CD2AP, CD2BP2, CDC123, CDC42EP4, CDC42SE2, CDH8, CDK5R1, CDYL, CELF5, CELSR2, CEND1, CEP95, CERS1, CERS2, CERS6, CES4A, CFAP251, CFAP52, CFL1, CHD1, CHIC1, CHMP1B, CIBAR1, CIPC, CKAP5, CKS1B, CLASP2, CLDN12, CLK3, CLN8, CLPX, CLSTN1, CLTC, CMSS1, CMTR2, CNBP, CNIH2, CNOT1, CNST, CNTN2, COA3, COL25A1, COPB2, COPS4, COX8A, COXFA4, CPLX1, CPNE4, CPSF2, CREG2, CRTAP, CRYZL1, CSNK1G1, CSRNP3, CTNND1, CTR9, CTSF, CTXN3, CUL4A, CXCL8, CXXC5, CYBC1, CYRIA, DAPK1, DAXX, DBNDD2, DCAF12L2, DCHS1, DCHS2, DCP2, DCTN1, DCTN2, DDB1, DDI2, DDIT3, DEAF1, DENND11, DENND5B, DGCR6L, DGKZ, DHRS3, DHX36, DIPK1A, DIPK2A, DMRTA1, DNAJB14, DNAJB4, DNAJC18, DPP3, DPY19L1, DPY19L3, DPY30, DRAM2, DRG1, DTWD2, DTX3, DUT, DVL3, DYNC2H1, DYNLL2, DYNLT2B, DZIP3, EDIL3, EEIG2, EFNA1, EGFR, EGR3, EI24, EIF1, EIF3F, EIF4E1B, EIF4EBP2, ELAPOR2, ELAVL4, ELFN2, ELOVL2, EMC10, EME2, ENOX2, ENTPD1, ENTPD4, ENTPD6, EP400, EPHA10, EPS8, ERBB2, ERLIN2, ERMN, ERO1A, ESRRA, ESRRG, ETNK2, ETV5, EWSR1, EXT2, FAABTP, FADS2, FAM131A, FAM174A, FAM181B, FAM20C, FAM217B, FAM241A, FAM8A1, FANCM, FARSA, FASN, FBLL1, FBLN7, FBXL7, FBXO22, FDX1, FEM1B, FITM2, FLII, FLNA, FLYWCH2, FMN1, FOXJ3, FSIP2, FTH1, FUNDC2, FZD4, GABARAPL1, GABBR1, GABRB1, GABRG3, GALNT9, GALT, GAP43, GAS2, GATAD2B, GCNT4, GDI1, GEMIN4, GET3, GFRA1, GGPS1, GHITM, GID4, GIGYF1, GLCE, GLRX5, GLTP, GMFB, GMPS, GNB1L, GNG2, GNG7, GOLPH3L, GPANK1, GPATCH3, GPATCH8, GPD1L, GPHN, GPR22, GPR37L1, GPRASP1, GPRASP3, GPX1, GRIK4, GRINA, GRM2, GRM3, GRM5, GSPT2, GTF2E2, GTF3C3, GVQW3, GYG1, H1-10, H1-4, H2AC6, H2BC18, H2BC21, H3-3A, H4C8, HARS1, HAUS3, HAX1, HCN1, HDGFL2, HELZ, HES4, HEXIM1, HIF3A, HIGD2A, HMGB1, HMGB2, HMGN2, HNRNPA3, HNRNPDL, HNRNPF, HOMER1, HR, HRH1, HS3ST2, HS3ST4, HS6ST3, HSD11B1L, HSD17B11, HSPA13, HSPA4, HSPD1, HSPG2, IARS1, IGF2R, IGFBP6, IGIP, IL1RAP, INKA2, INTS3, INTU, IPO9, IQUB, IRAK1, IRF2BP2, ITGB1, JAK1, JCAD, JRKL, KALRN, KANK2, KBTBD2, KCMF1, KCNA4, KCNA6, KCNAB3, KCNC2, KCNF1, KCNG3, KCNIP1, KCNK12, KCNK9, KCNMA1, KCNMB2, KCNQ3, KCNQ5, KCNS2, KCTD13, KCTD18, KCTD2, KCTD21, KCTD4, KDM2A, KHDC4, KIAA0753, KIAA0825, KIAA2012, KIF21A, KIFBP, KLF13, KLF16, KLHL11, KMT2D, KPNA4, KRT10, L1CAM, LAGE3, LAMP1, LAMTOR4, LARP6, LARP7, LBH, LBHD1, LDB2, LGR4, LHFPL4, LIG4, LIMS1, LIN9, LLGL1, LMTK2, LONRF2, LOXHD1, LPCAT4, LRATD2, LRBA, LRP8, LRRC20, LRRC37B, LRRC4C, LRRC8B, LRRC8D, LRRN2, LRRTM3, LRSAM1, LRTM2, LSAMP, LSM1, LSM14A, LSM3, LURAP1, LYRM4, LZIC, MACIR, MAGEH1, MAOA, MAP6D1, MAPK4, MARCHF5, MARS2, MBLAC1, MCTS1, MECP2, MED1, MED12, MED14, MED6, METTL15, METTL9, MEX3B, MEX3D, MFF, MFSD6, MFSD8, MGA, MICALL2, MICU2, MICU3, MIER1, MIMS1, MKRN2OS, MLLT11, MMADHC, MMRN2, MOAP1, MOBP, MOG, MORF4L1, MPPED1, MPZL1, MRFAP1, MRFAP1L1, MROH1, MRPL11, MRPL15, MRPL23, MRPL33, MRPL41, MRPL54, MRPL55, MRTFB, MSL1, MTCL2, MVB12B, MYO10, MYO6, MYORG, MYT1L, MZT1, MZT2B, N4BP2L2, NACA, NAP1L1, NAP1L5, NBAS, NCAM1, NCOA2, NCOA6, NCOR2, NDUFA6, NDUFB1, NDUFB8, NDUFB9, NDUFS3, NDUFS5, NELL2, NETO1, NETO2, NEURL1B, NF2, NFATC2IP, NFU1, NGB, NHLRC3, NHSL2, NIPA2, NIPBL, NIPSNAP1, NLGN3, NOXA1, NPAT, NPM2, NPTX1, NR2C2, NRGN, NRIP1, NSD3, NT5DC1, NT5M, NTAN1, NTNG2, NUDT11, NUDT16, NUDT19, NUPR1, NUS1, NWD1, NWD2, OAZ2, OGA, OPA1, OS9, OSBPL11, OTUD1, OXR1, P2RY12, P4HTM, PA2G4, PABIR2, PACS2, PAIP1, PAK1, PANK4, PAQR3, PAQR7, PARG, PARM1, PCBP1, PCBP2, PCDH18, PCDH9, PCDHGC5, PCLO, PCMTD1, PCNX3, PCP4, PCSK1, PCYOX1L, PDP1, PEF1, PET100, PEX10, PEX2, PEX26, PGAM1, PGAM5, PGAP1, PGAP3, PGM5, PGRMC2, PHB2, PHF2, PHKG1, PHLDA3, PHYHIPL, PIGG, PIM3, PIRT, PITPNA, PJA2, PKDCC, PLA2G6, PLCB1, PLCD1, PLCH2, PLCXD2, PLEKHO2, PLXNB2, PMF1, PNMA1, PNPLA8, PNRC2, POLE3, POLR1C, POLR2A, POLR2M, POMK, POU3F2, PPA1, PPA2, PPFIA3, PPFIA4, PPIB, PPP1R14C, PPP1R3E, PPP1R3G, PPP2R2A, PPP4R2, PRICKLE2, PRKAA2, PRKAR1B, PRKD1, PRKDC, PRMT1, PRMT7, PRPF40A, PRRC1, PRTG, PSAP, PSENEN, PSMA5, PSMC2, PSMC3, PSMD1, PSMD12, PSMD2, PSME3IP1, PTEN, PTER, PTMA, PTPN11, PTPN13, PTPRK, PWWP2B, QNG1, RAB26, RAB33B, RAB37, RAB39A, RAB4A, RAB6B, RAB8B, RABIF, RABL3, RADIL, RALB, RALGAPA1, RAMAC, RASGRP1, RBFOX3, RBM10, RCAN2, RCC1, RCHY1, REEP3, RELN, RER1, REV1, RFX5, RGMA, RGS10, RGS7BP, RHOBTB3, RILPL1, RIMKLA, RIN1, RMI1, RMND5A, RNF150, RNF169, RNF220, RNF227, RNF26, RNF34, RNF41, RNPS1, ROBO2, RORB, RPE, RPL15, RPL36A, RPL37, RPL4, RPL41, RPN2, RPRD2, RPRML, RPS19BP1, RPSA, RRP8, RSL1D1, RTL10, RTL6, RTL8A, RUNDC1, RUSC1, RYR2, RYR3, S100A6, S1PR1, S1PR5, SACM1L, SAFB, SAFB2, SALL2, SAMD12, SAMTOR, SCAF8, SCAMP5, SCG2, SCN2B, SCN8A, SCN9A, SDHAF3, SDHD, SEC11C, SEC31A, SELENOS, SELENOT, SEMA3E, SEMA4C, SENP3, SENP5, SEPTIN8, SERTAD1, SESN3, SETD2, SEZ6L2, SF3A3, SFXN5, SGSM1, SH2D5, SHANK2, SHC1, SIAH1, SIAH2, SIK3, SKP2, SLA, SLC1A4, SLC22A24, SLC22A5, SLC24A3, SLC25A29, SLC2A6, SLC35B2, SLC35F1, SLC35F6, SLC35G2, SLC39A1, SLC39A6, SLC60A1, SLC6A17, SLC71A1, SLC9A6, SLIT1, SLITRK1, SLITRK2, SMAD1, SMAD4, SMARCAD1, SMARCC2, SMG8, SMIM10L2B, SMIM13, SMIM15, SMOC1, SMYD2, SNCG, SND1, SNRNP200, SNRNP48, SNRPD1, SNX2, SNX30, SOCS6, SON, SORCS3, SOX2, SP1, SPG7, SPRED2, SPRYD3, SPTBN2, SPTSSB, SREK1IP1, SRGAP3, SRP68, SRSF10, SS18L1, SSR2, ST6GALNAC6, STK38L, STK40, STMN3, STOML2, STRBP, STT3B, STUM, STYX, SULT1C4, SUMO2, SUMO3, SUPT4H1, SYBU, SYNPR, SYT3, SYT4, SZT2, TACC1, TADA1, TAF13, TAF7, TAFA1, TAFA2, TAGLN3, TAOK1, TAPBP, TAPT1, TASOR, TBCA, TBCEL, TBK1, TBKBP1, TCEAL7, TCF4, TCTA, TCTN1, TECPR1, TECPR2, TEF, TENM4, TERF2IP, TFCP2, TGS1, THAP11, THAP2, THAP7, THOP1, THY1, THYN1, TIAM1, TIMM22, TIMM8B, TINCR, TM2D3, TM7SF2, TMBIM6, TMED4, TMEM121B, TMEM141, TMEM145, TMEM165, TMEM167A, TMEM65, TMF1, TMPO, TMPPE, TMTC2, TOM1L2, TOMM20, TOMM70, TONSL, TOPBP1, TPM3, TPP1, TRA2A, TRABD2A, TRANK1, TRAPPC11, TRAPPC14, TRAPPC5, TRAPPC8, TRIB1, TRIM27, TRIM33, TRMT61A, TRPT1, TRUB2, TSC1, TSC22D4, TSHZ1, TSPYL1, TSPYL2, TSSC4, TTC39C, TTLL11, TUBA4A, TUBB, TXNRD1, U2SURP, UBE2F, UBE2L3, UBE2O, UBE2Q2, UBE2V2, UBE3B, UBLCP1, UBQLN1, UBQLN2, UBQLN4, UBR1, UBXN7, UNC13B, UNC80, UPP1, UQCR10, UQCRB, UQCRH, URM1, USP24, USP7, UTP14A, VAMP2, VAT1L, VCP, VDAC1, VDAC2, VIRMA, VKORC1L1, VMA21, VPS16, VPS26B, VPS37A, VPS37C, VPS72, VSTM2B, VWA5B2, VWC2L, WASHC5, WDR26, WDR43, WIPF2, XKR4, XPO6, XRCC6, YEATS2, YES1, YIF1B, YIPF6, YJEFN3, YPEL2, YWHAB, YWHAG, YWHAZ, ZBED6, ZBTB10, ZBTB14, ZBTB18, ZBTB2, ZBTB21, ZBTB22, ZBTB34, ZBTB39, ZBTB4, ZBTB41, ZBTB44, ZBTB7B, ZC3H11D, ZC3H18, ZC3H6, ZCCHC17, ZDHHC20, ZDHHC9, ZFP1, ZFP14, ZFP3, ZFP91, ZFYVE27, ZFYVE9, ZHX1, ZKSCAN2, ZKSCAN5, ZKSCAN8, ZMAT2, ZMYM3, ZNF12, ZNF136, ZNF143, ZNF146, ZNF22, ZNF260, ZNF267, ZNF282, ZNF30, ZNF318, ZNF398, ZNF420, ZNF426, ZNF442, ZNF460, ZNF462, ZNF486, ZNF511, ZNF518A, ZNF544, ZNF570, ZNF592, ZNF594, ZNF607, ZNF608, ZNF623, ZNF627, ZNF675, ZNF689, ZNF700, ZNF704, ZNF736, ZNF749, ZNF768, ZNF773, ZNF829, ZNF830
